Paper: PMC12798036
Source: Rummagene, which extracts columns of genes from supplementary tables. Genes are given as human symbols even where the study used another organism, and not in the table's order.

Column: 40001_2025_3622_MOESM2_ESM.docx-0-Gene
Genes (63): CD14 IL6 ITGB5 HMGB1 FPR2 ITGAV SIRT6 AXL PROS1 ABCA1 IL33 PHACTR1 RHOA TGFB1 RAB17 PLAUR SERPINA1 IGF2R PPARG ADAM10 TREM2 MERTK CD300LF SCARB1 S1PR5 TNF TLR9 PLG SIRT1 TGFB3 ITGB3 GAS6 CALR MBL2 CD274 NLRP3 VTN ACKR2 PLCG1 HAVCR1 SCARF1 ANXA1 ABCG1 CD47 FN1 ADAM17 TIMD4 UCP2 DYNLT1 KNG1 EDIL3 TYRO3 APOE NRP2 TGM2 GABARAP WDFY3 ABCC11 NCF1 GPR37 MSR1 MPO ADAM9

Column: 40001_2025_3622_MOESM2_ESM.docx-0-Gene_1
Genes (50): NTN1 ELANE ANG LPO C3 GPR18 LGR6 ID3 XRCC4 CLU EGLN3 FPR3 SFTPD SIAH2 ALOX15B GATA2 GAPDH SIRPA IL1RN CRK ALOX12 C1S XKR4 PTPN6 NRF1 TNFSF13B ALDH2 IL1B CHI3L1 LRP1 LGALS3 CD5L CASP3 IL6R IRF3 MFGE8 CASP1 GPR101 PLGRKT FGL2 ARHGEF33 QPCTL IL10 UBE2D3 IFNB1 MTOR TLR3 ANXA2 NFE2L2 BCL2
